Paper: PMC12122309
Gene lists read by software from the paper's tables and supplementary files (Rummagene). Names were converted to human gene symbols, whatever the organism studied; row order is not kept.

Column: DataSheet1.docx-0-Gene_Symbol
Genes (17): ACADVL ALPK2 GZMK HMGCS2 HP1BP3 HSPB6 IL7R LDB3 MNDA MYH7B OCRL P2RY14 PDCL2 PLAC8 TAOK3 TBX20 UBC
